Gene lists read by software from the paper's tables and supplementary files (Rummagene). Names were converted to human gene symbols, whatever the organism studied; row order is not kept.

Genes (13): ASCL2, DKK1, GAPDH, HES1, LDHA, MYC, NKD1, NOTUM, PYCR1, S100A4, SCD, SLC7A5, ZEB1
Column: fonc-15-1704436.nxml-Table_1-Primer_name

Paper: PMC12886026
